Gene lists read by software from the paper's tables and supplementary files (Rummagene). Names were converted to human gene symbols, whatever the organism studied; row order is not kept.

Genes (20): STX8, MGAT4C, L3MBTL1, RAB33B, KRT36, CASP7, XK, NECTIN1, ABL1, NOD2, HELB, ACHE, ELMO2, ERI3, CRACR2A, RPN1, RGS17, CSNK1G2, VAC14, SLC30A10
Column: 41598_2025_89818_MOESM1_ESM.pdf-2-Gene

Paper: PMC11868390
